Paper: PMC6777376
Source: Rummagene, which extracts columns of genes from supplementary tables. Genes are given as human symbols even where the study used another organism, and not in the table's order.

Column: fphar-10-01111.nxml--Gene
Caption: expression, normalized to that of glyceraldehyde-3-phosphate dehydrogenase (GAPDH). The primer sequences are listed in **Table 1**  Primer sequences used for qRT-PCRUGT1A1UGT1A3UGT1A4UGT1A9PXRCARGAPDH
Genes (6): GAPDH NR1I2 UGT1A1 UGT1A3 UGT1A4 UGT1A9
